Paper: PMC7591661
Source: Rummagene, which extracts columns of genes from supplementary tables. Genes are given as human symbols even where the study used another organism, and not in the table's order.

Column: 12192_2020_Article_1153.nxml--Name
Genes (8): FABP1 FABP12 FABP2 FABP3 FABP4 FABP7 FABP9 PMP2
